Paper: PMC5923504
Source: Rummagene, which extracts columns of genes from supplementary tables. Genes are given as human symbols even where the study used another organism, and not in the table's order.

Column: viruses-10-00210.nxml--Cell_Receptor
Caption: for each subset examined were determined by flow cytometry using monoclonal or polyclonal antibodies (**Table 1**)  Antibodies used for flow cytometryCD4CD8CD134B220FASCD21CD45RAMHC II (HLA-DR, DP, DQ)CD25CD14
Genes (7): CD14, CD4, CD8A, CR2, FAS, PTPRC, TNFRSF4
